Gene lists read by software from the paper's tables and supplementary files (Rummagene). Names were converted to human gene symbols, whatever the organism studied; row order is not kept.

Genes (5): GPR37L1 EIF2AK2 EIF2AK3 IFIT5 OASL
Column: 12864_2017_4310_MOESM1_ESM.docx-0-Target_of_gene
Caption: Beijing, China with a random hexamer primer (Genscript, Nanjing, China). The mixtures were diluted **1**  RT-qPCR Primers. All RT-qPCR primers for detection of the replication of ARV and the DEGs. (DOCX 46 kb)

Genes (129): SNX10 RPUSD1 CHTF18 TLR3 CMPK2 ERN2 FDFT1 FADS1 HMGCS1 CSPG4 SNAI1 PSD2 OASL IFIH1 MVK B4GALNT4 HHLA2 NQO1 IGF2BP1 PARP12 TTLL5 MYH11 ARFRP1 TRANK1 LIPG UNC5C ACAP3 HELZ2 PARP9 TRIM25 DHX58 SMC5 TRAFD1 IRF1 GNLY PRDX1 SAMHD1 ZNF185 EIF2AK2 GPR37L1 LSS ANAPC15 TMEM132B IFIT5 IL1R1 SREBF2 INSIG1 SLIT3 MSMO1 MAP1B LRP8 IFT57 SDC4 SMCHD1 EMP1 ERG28 HMGCR RSAD2 STC2 BZW1 LAPTM5 MYD88 CYP51A1 NT5C3B STAT1 HPD MSX2 LBH TRAF7 EIF2AK3 MTHFD2 SDK2 CCN1 PHF11 NSDHL HSPB9 ID2 SCD DHCR24 DHCR7 SC5D MYH14 THSD4 ACAT2 STARD4 ACSBG2 CETN2 KALRN MAFF BMP2 PGP ITPR3 SACM1L C1QTNF12 AACS UBASH3B SAMD9L GNAO1 UGT2A1 PSPC1 ELOVL6 CIDEA ZC3HAV1 RDH12 LOXL2 SRSF7 CIMAP2 SQLE CMTR1 ZNFX1 HSP90B1 IRF8 IDI1 DTX3L ELOVL5 COL18A1 OGFR ADAM12 FLNB PANK3 SECISBP2L TOB2 LY6E EPSTI1 HSD17B7 TMSB4X KLF2 CDK18 FADS2
Column: 12864_2017_4310_MOESM3_ESM.xlsx-V10vsNC10_DEG-Associated_Gene_Name
Caption: 104 down-regulated DEGs, were observed in response to ARV infection at 10 hpi (Fig. **3**)  Differentially expressed genes between sample groups. Sheet 1. The DEGs between mock- or ARV-infected samples at 10 hpi. Sheet 2. The DEGs between mock- or ARV-infected samples at 18 hpi. (XLSX 74 kb)

Genes (38): TAP2 STAT2 IRF1 IFIH1 ADAR TLR3 DHX58 ZNFX1 SAMD9L PARP12 ZC3HAV1 TNIP1 SNX10 IFITM3 LY6E B4GALNT4 CMPK2 OGFR NMI TRAFD1 OASL PHF11 PML SAMHD1 IFIT5 DTX3L EPSTI1 EIF2AK2 CMTR1 IFI35 RSAD2 HELZ2 PIGA TRIM25 CCL4 RHOC STAT1 MOV10
Column: 12864_2017_4310_MOESM3_ESM.xlsx-V18vsNC18_DEG-Associated_Gene_Name

Paper: PMC5702118
